Paper: PMC12876878
Gene lists read by software from the paper's tables and supplementary files (Rummagene). Names were converted to human gene symbols, whatever the organism studied; row order is not kept.

Column: 41419_2026_8443_MOESM1_ESM.docx-3-Unnamed_1; 41419_2026_8443_MOESM1_ESM.docx-3-Symbol
Genes (13): CD44 CD74 COL1A1 GAPDH IFI44 IFNG IL1B ISG15 MIF MMP2 MMP9 MX1 TNF
